Paper: PMC4427098
Source: Rummagene, which extracts columns of genes from supplementary tables. Genes are given as human symbols even where the study used another organism, and not in the table's order.

Column: SCI2015-120949.nxml--ADSC_surface_markers
Genes (5): ANPEP, CD34, CD44, ITGB1, PECAM1
